Paper: PMC7985513
Source: Rummagene, which extracts columns of genes from supplementary tables. Genes are given as human symbols even where the study used another organism, and not in the table's order.

Column: 41522_2021_Article_202.nxml--Gene
Caption: the PCA plot and heatmap, there was no significant difference in DEGs between PEDIS **2**  Top 20 enriched host DEGs in PEDIS 4 compared to PEDIS 2–3 diabetic foot infections. Values in log fold change (LogFC) column indicate fold change ranked from highest to lowest (FWER < 0.05)RGPD2TGAC099343.3CST7FAM53CGADD45BGADD45GAL031123.3MSRB1EIF4A3ROPN1LALAS1AC016876.2TRIM25FAM126BRAB11FIP1ARID3BCDKN2DLRP5LIFRD1XPO6
Genes (17): RGPD2, CST7, TRIM25, TG, ROPN1L, EIF4A3, ARID3B, FAM53C, GADD45G, XPO6, CDKN2D, HYCC2, GADD45B, IFRD1, MSRB1, ALAS1, RAB11FIP1
